Paper: PMC8383911
Gene lists read by software from the paper's tables and supplementary files (Rummagene). Names were converted to human gene symbols, whatever the organism studied; row order is not kept.

Column: iovs-62-10-23_s007.xlsx-Sheet1-Unnamed_2
Caption: in genes known to contribute to arOCA were detected in 12 of 33 families (**Supplementary Table S5**)  Supplement 7
Genes (14): DCT, DTNBP1, HPS1, HPS3, HPS4, HPS5, HPS6, LRMDA, LYST, MC1R, MLPH, MYO5A, OCA2, SLC24A5
